Paper: PMC12142249
Gene lists read by software from the paper's tables and supplementary files (Rummagene). Names were converted to human gene symbols, whatever the organism studied; row order is not kept.

Column: 104737.nxml-Table_1-Primer_name
Genes (6): HSP90AA1, TP53, PIK3CA, GAPDH, PIK3R1, AKT1
